Paper: PMC3653731
Source: Rummagene, which extracts columns of genes from supplementary tables. Genes are given as human symbols even where the study used another organism, and not in the table's order.

Column: 1476-511X-12-66.nxml--Gene
Caption: Tables 1 and **2**  Beltsville populationCETPSLC46A1SLC19A1CD36BCMO1APOA5ABCA1
Genes (7): ABCA1, APOA5, BCO1, CD36, CETP, SLC19A1, SLC46A1
